Paper: PMC7521277
Source: Rummagene, which extracts columns of genes from supplementary tables. Genes are given as human symbols even where the study used another organism, and not in the table's order.

Column: JCMM-24-10636.nxml--Encoded_Protein
Caption: purity of samples were determined by spectrophotometric analysis (Implen nanophotometer, Munich, Germany). Total RNA (**1**)  Primers used for qPCRABCA1P‐glycoprotein (P‐gp)ABCG1Breast cancer‐related protein (BCRP)SNAT1SNAT2SNAT4GLUT1C‐C Motif Chemokine Ligand 2 (CCL2)Interleukin (IL‐6)Interleukin (IL‐1β)Macrophage inhibitory factor (MIF)C‐X‐C Motif Chemokine Ligand 1 (CXCL1)YWHAZGAPDHPPIB
Genes (9): ABCA1, ABCG1, GAPDH, PPIB, SLC2A1, SLC38A1, SLC38A2, SLC38A4, YWHAZ
